Paper: PMC2821758
Source: Rummagene, which extracts columns of genes from supplementary tables. Genes are given as human symbols even where the study used another organism, and not in the table's order.

Column: CDI2009-537929.nxml--Growth_factor_or_Cytokine
Caption: (mean ± SD, 18.3 ± 14.9 versus 2.82 ± 3.62, P = .4, resp.) (**Table 4**)  mRNA expression of VEGF, FLT-1 and angiogenetic chemokines in healthy subjects (Controls), Sarcoidosis (SARC) and IPF patients. Values are expressed as mean ± SDVEGFFlt-1CXCR2CXCR3CXCR4CXCL12αCXCL12β
Genes (6): CXCR2 CXCL12 VEGFA FLT1 CXCR4 CXCR3

Column: CDI2009-537929.nxml--Variables
Genes (5): VEGFA CXCR2 CXCR4 CXCL12 CXCR3
